Paper: PMC5839406
Source: Rummagene, which extracts columns of genes from supplementary tables. Genes are given as human symbols even where the study used another organism, and not in the table's order.

Column: oncotarget-09-9852.nxml--Down_Gene_Symbol
Caption: cancer stemness, we used RNA-seq to screen the RNA profile of spheres formed by **1**  Genes that were significantly changed in RAB39A-silenced and slowly growing spheresMIR3916JMYAMHSNORD35BTSEN54SNORD117FBRSL1MIR23ASNORA23PIGWSNORA8LOC100288162RFNGSNORA9RXRBCHSY1NCOR2STX16SNX25ZNF524SNORA55SSH1Up_Gene SymbolRIIAD1LOC101929741LINC00240LINC00845TRIM64BC17orf98PYYNAPSAMAGEB10ITIH6UGT2B15LY6DLOC100507377LOC100506700
Genes (22): AMH, CHSY1, FBRSL1, ITIH6, JMY, LY6D, MAGEB10, NAPSA, NCOR2, PIGW, PYY, RFNG, RIIAD1, RXRB, SNX25, SPMAP1, SSH1, STX16, TRIM64B, TSEN54, UGT2B15, ZNF524

Column: oncotarget-09-9852-s002.docx-0-Gene_Symbol
Caption: axis of PCA (Figure 1A). Among the top 100 gene elements on this axis (**Supplementary Table 3**)
Genes (95): ANXA2R, ARAP2, AUNIP, AURKB, C1QL1, C6orf141, CALML4, CBX2, CCDC3, CDC25A, CDCA4, CDCA7, CDT1, CEP152, CEP72, CEP85, CERS2, CHD1L, CHTOP, COCH, COIL, CPVL, CXADR, DKC1, EEF1A2, ENSA, EYA4, FAF1, FAM184A, FANCE, FBXO41, FOXA2, FXYD6, GALNT14, GJA3, GKAP1, GPM6A, GTF3C5, HERC5, HHEX, HMX2, HOXD13, HPGD, HS6ST2, IGSF3, IQGAP2, ITPRIPL1, JPH3, KCNG3, KIF26A, KLHL23, L2HGDH, LHX2, LLGL2, LYSMD2, MANEAL, MARS2, MCM7, MCOLN3, MGAT5B, MRPS18B, MSH6, MSI1, MYRF, NASP, NBPF6, NDRG2, NUP210, ONECUT2, ORC1, PAK6, PARD6B, PCYT1B, PM20D2, PNN, PPARGC1B, PRAME, PRKAA2, PTCD3, RBBP4, RBM38, RBM8A, RNF175, RPS6KA1, SEMA4D, SF3B4, SIX3, SLITRK5, SSTR2, TBX20, USP39, VPS72, ZIC2, ZIC5, ZYG11A

Column: oncotarget-09-9852-s002.docx-0-Gene_ID
Caption: axis of PCA (Figure 1A). Among the top 100 gene elements on this axis (**Supplementary Table 3**)
Genes (93): ANXA2R, ARAP2, AUNIP, AURKB, C1QL1, C6orf141, CALML4, CBX2, CCDC3, CDC25A, CDCA4, CDCA7, CDT1, CEP152, CEP72, CEP85, CERS2, CHD1L, CHTOP, COCH, COIL, CPVL, CXADR, DKC1, EEF1A2, ENSA, EYA4, FAF1, FAM184A, FANCE, FBXO41, FOXA2, FXYD6, GALNT14, GJA3, GKAP1, GPM6A, GTF3C5, HERC5, HHEX, HMX2, HOXD13, HPGD, HS6ST2, IGSF3, IQGAP2, ITPRIPL1, JPH3, KCNG3, KIF26A, L2HGDH, LHX2, LLGL2, LYSMD2, MANEAL, MCIDAS, MCM7, MCOLN3, MGAT5B, MRPS18B, MSH6, MSI1, MYRF, NASP, NBPF6, NDRG2, NUP210, ONECUT2, ORC1, PARD6B, PCYT1B, PM20D2, PNN, PPARGC1B, PRAME, PRKAA2, PTCD3, RAB39A, RBBP4, RBM38, RNF175, RPS6KA1, SEMA4D, SF3B4, SIX3, SLITRK5, SSTR2, TBX20, USP39, VPS72, ZIC2, ZIC5, ZYG11A
